Gene lists read by software from the paper's tables and supplementary files (Rummagene). Names were converted to human gene symbols, whatever the organism studied; row order is not kept.

Genes (62): ASL, APOH, APOA1, ASS1, PGM1, CYP2E1, CES1, ADH4, SFPQ, NONO, SHMT1, ACY1, ATP5F1C, IDH2, FABP1, SERPINA3, HBA1, CPS1, SORD, ALDH2, FGA, SLC25A5, ADH1A, HMGCS2, TPI1, ATP5F1B, GAPDH, DEFA1, LDHA, BBIP1, ACAA2, HRG, ANKMY1, HSD17B4, SLC25A4, GSTA1, HSPA5, IDH1, DCXR, TF, UGT2B10, FBP1, DECR1, ALB, CALR, HBB, MAOB, SAA1, AGL, ATP5PB, SERPINA1, SLC25A1, PHB2, HP, UGP2, CP, ALDOB, FN1, HSPD1, ATP5MG, ACTB, ACAT1
Column: AN20758251-09-04-092.nxml--Gene
Caption: **Table**  Mass-spectrometric identification of the proteins in eluates from chromatographic microcolumns filled with an affinity sorbentFGAFN1CPSERPINA3SAA1CYP2E1ANKMY1ACTBBBIP1SERPINA1APOHHPACY1ADH1ASLC25A4SLC25A5MAOBASLASS1ATP5BATP5C1CALRHSPD1CPS1DEFA1FBP1FABP1GAPDHAGLSHMT1HSPA5GSTA1IDH1IDH2LDHANONOPGM1SFPQACAT1TPI1UGT2B10UGP2ADH4ALBALDH2ALDOBAPOA1ATP5F1ATP5LDCXRDECR1HSD17B4SORDCES1HBA1HBBHMGCS2HRGPHB2ACAA2TFSLC25A1

Paper: PMC5762833
